Gene lists read by software from the paper's tables and supplementary files (Rummagene). Names were converted to human gene symbols, whatever the organism studied; row order is not kept.

Genes (8): ATP5PF, F9, F8, F7, F5, F2, F3, F10
Column: biomimetics-10-00476.nxml-Table_4-F

Paper: PMC12292912
